Paper: PMC4564388
Gene lists read by software from the paper's tables and supplementary files (Rummagene). Names were converted to human gene symbols, whatever the organism studied; row order is not kept.

Column: main.nxml--ID
Caption: were written to disk using the filename Classifier.txt. The summarized data are presented in **Table 1**  TGx-28.65 classifier.Presented are the estimated standard deviation and the shrunken centroids for the genotoxic and non-gentoxic classesHIST1H3DID2IKBIPITPKCITPR1LCE1ELRRFIP2MDM2MEX3BNLRX1PCDH8PHLDA3PLK3PPM1DPRKAB1PRKAB2PTGER4RAPGEF2RBM12BRPS27LRRM2BSEL1LSEMG2SERTAD1SMAD5TM7SF3TNFRSF17TOPORSTP53I3TRIAP1TRIM22
Genes (29): ACTA2, AEN, AMER1, ARRDC4, B3GNT2, BLOC1S2, BRMS1L, BTG2, CBLB, CCP110, CDKN1A, CEBPD, CENPE, COIL, DAAM1, DCP1B, DDB2, DUSP14, E2F7, E2F8, EI24, FBXO22, GADD45A, GXYLT1, H1-4, H2BC14, H2BC15, H2BC3, TIGAR

Column: main.nxml--Standard_deviation_1
Genes (31): H3C4, ID2, IKBIP, ITPKC, ITPR1, LCE1E, LRRFIP2, MDM2, MEX3B, NLRX1, PCDH8, PHLDA3, PLK3, PPM1D, PRKAB1, PRKAB2, PTGER4, RAPGEF2, RBM12B, RPS27L, RRM2B, SEL1L, SEMG2, SERTAD1, SMAD5, TM7SF3, TNFRSF17, TOPORS, TP53I3, TRIAP1, TRIM22
